Paper: PMC10355993
Gene lists read by software from the paper's tables and supplementary files (Rummagene). Names were converted to human gene symbols, whatever the organism studied; row order is not kept.

Column: fonc-13-1186659.pdf-5-Related_targets
Genes (12): CD274, FDX1, FGF1, IL1B, IL6, LOX, NFKB1, PECAM1, RYR1, SETD2, SOD1, VEGFA
